Paper: PMC4493945
Gene lists read by software from the paper's tables and supplementary files (Rummagene). Names were converted to human gene symbols, whatever the organism studied; row order is not kept.

Column: 12944_2015_Article_67.pdf-1-Gene_symbol
Genes (31): PRKAR2A, ACTR3, ISG15, PRXL2A, RAB2B, KARS1, MYH10, HSD11B1, EIF4H, CTSC, DNHD1, RGCC, ACOX1, ACSBG2, GCKR, SRI, MYBBP1A, PLPBP, SNRPD1, REEP5, HACL2, ACSS2, ELOVL5, PNP, CDK5RAP3, ALB, NUCB2, SEPTIN11, PSMA4, TXNL1, RYR1
